Gene lists read by software from the paper's tables and supplementary files (Rummagene). Names were converted to human gene symbols, whatever the organism studied; row order is not kept.

Genes (100): ARHGAP11A ASPM ATAD2 BRCA1 BUB1 BUB1B CCNA2 CCNB1 CCNB2 CCNF CDC25A CDC25C CDCA5 CDCA8 CDK1 CDT1 CENPE CENPH CENPI CENPK CENPL CENPO CHAF1A CHEK1 CIP2A CKAP2L CLSPN DBF4 DLGAP5 EME1 ESCO2 EXO1 EZH2 FANCD2 FANCI FEN1 FIRRM GINS1 GMPS GTSE1 HASPIN HJURP HMMR INTS7 KIF11 KIF14 KIF18A KIF18B KIF20A KIF20B KIF23 KIF2C KIF4A KIFC1 KPNA2 LIN9 LMNB1 MAD2L1 MCM10 MCM2 MCM4 MCM6 MCM8 MMS22L MTFR2 NCAPG NCAPG2 NCAPH NDC80 NEK2 NUF2 NUSAP1 OIP5 ORC1 ORC6 PBK PLK1 PLK4 PRC1 PRIM1 RACGAP1 RAD51 RAD51AP1 RFWD3 RRM2 SASS6 SGO1 SGO2 SKA1 SPC25 STIL TIMELESS TMPO TPX2 TTK UBE2T WDR76 XRCC2 ZWILCH ZWINT
Column: 12885_2023_10755_MOESM8_ESM.xlsx-Sheet1-node
Caption: of the DNA damage response, cell cycle, mitosis, and cell protein metabolic pathways (Tables S2-**3**)  Additional file 8: Table S3. GO enrichment analysis of the PPI network of the first 100 DTL-related genes

Paper: PMC10088150
